Paper: PMC2714850
Source: Rummagene, which extracts columns of genes from supplementary tables. Genes are given as human symbols even where the study used another organism, and not in the table's order.

Column: 1477-7827-7-62.nxml--Gene_symbol
Caption: function supports the role of multiple physiological processes in preterm birth (Table 2, 3, **4**)  Gene symbols and their names from Table 2 and 3CBSCCL2CD14COL1A1COL3A1COL5A1COL5A2CRHR2CTLA4CYP19A1F5F7IFNGIGF1IL10IL10RAIL15IL18IL1AIL1BIL1R1IL1RAPIL1RNIL2RBIL4RIL5IL-6KLMMP1MMP2MMP3MMP8MMP9NFKBIANFKBIBNFKBIENOD2NR3C1PGRPLA2G4APLATPOMCPTGER3PTGS1PTGS2SLC6A4TIMP3TLR2TLR4TLR7TNFTNFR1TNFR2TREM1TSHRVEGFA
Genes (56): SLC6A4 TREM1 MMP8 F7 TLR4 TLR7 PTGS2 IL15 CYP19A1 COL1A1 CBS TNF IGF1 IL1RAP IL1B PGR CRHR2 COL5A1 IL2RB CD14 CCL2 IL5 NFKBIE IL6 PLAT IL1RN IL4R POMC TNFRSF1A PTGS1 CTLA4 F5 IL1R1 IL18 TNFRSF1B NR3C1 TSHR PTGER3 TLR2 IFNG VEGFA NFKBIA NFKBIB TIMP3 COL5A2 MMP1 IL10RA IL1A MMP9 KL MMP3 COL3A1 IL10 MMP2 PLA2G4A NOD2
